Paper: PMC7515837
Source: Rummagene, which extracts columns of genes from supplementary tables. Genes are given as human symbols even where the study used another organism, and not in the table's order.

Column: 41375_2020_899_MOESM1_ESM.docx-1-Primer_pair
Caption: The screening cohort consisted of 9**1**  Supplementary Material
Genes (7): ATP5PF CD1A CD1C CD1D F2 F3 F5
